Gene lists read by software from the paper's tables and supplementary files (Rummagene). Names were converted to human gene symbols, whatever the organism studied; row order is not kept.

Genes (36): ACKR2, ARHGEF15, ATP5PF, BAG6, C12orf57, C2, C3, C4A, C5, C6, C6orf47, C7, C9, CD80, CENPX, CLIC1, DIO2, DIO3, ELSPBP1, ENPP3, F10, F11, F12, F2, F3, F5, F7, F8, F9, GPANK1, MAB21L3, NDUFA2, PLEKHM1, PRB3, UBA7, USE1
Column: pbio.3000819.s020.xlsx-Fig_3B-Well; pbio.3000819.s020.xlsx-S5A_Fig-Well
Caption: according to CLSI guidelines. The underlying data for this figure can be found in **S2 Data**  Raw data for the figures and supporting figures featured in the manuscript.(XLSX)  Click here for additional data file

Paper: PMC7561186
